Gene lists read by software from the paper's tables and supplementary files (Rummagene). Names were converted to human gene symbols, whatever the organism studied; row order is not kept.

Genes (6): CAT, CGA, TAT, TBX1, TSHZ1, UGT8
Column: pone.0167717.s002.xlsx-Haplotypes-KDR_Haplotype
Caption: Table 4 shows the distribution of VEGF and KDR haplotypes among the athletes (**S2 Table**)  Haplotypes of VEGF and KDR in study population.(XLSX)  Click here for additional data file

Paper: PMC5145183
